Paper: PMC8438297
Source: Rummagene, which extracts columns of genes from supplementary tables. Genes are given as human symbols even where the study used another organism, and not in the table's order.

Column: DataSheet_1.docx-0-Antibodies
Caption: CD56, CD68, CD1a, CD83, CD57, CD8, and FoxP3, and the immunohistochemical protocols outlined in **Supplementary Table S1**  Click here for additional data file
Genes (5): B3GAT1, CD68, CD83, CD8A, NCAM1
